Gene lists read by software from the paper's tables and supplementary files (Rummagene). Names were converted to human gene symbols, whatever the organism studied; row order is not kept.

Genes (7): C1QA C1QB CD177 DEFA4 HERC5 MX1 RORC
Column: fimmu-13-839197.nxml--Biomarkers; fimmu-13-839197.pdf-4-Biomarkers
Caption: literature to obtain correlations between seven immunomarkers and clinicopathology. The summary is shown in **Table 1**  Summary of biomarkers and clinicopathological featuresC1QAC1QBMX1RORCCD177DEFA4HERC5

Paper: PMC9755505
